Paper: PMC13501129
Gene lists read by software from the paper's tables and supplementary files (Rummagene). Names were converted to human gene symbols, whatever the organism studied; row order is not kept.

Column: v1.xml-Table_1-Gene_name
Genes (436): ABCE1, ABCF1, ABL2, ABLIM1, ACACA, ACTA1, ACTG1, ACTR2, ADAR, AFDN, AGFG1, AGPS, AHCYL2, AIMP2, ALG1, AMOT, AMPD2, ANKLE2, ANKRD17, ANXA1, AP2A2, AP2M1, ARFGAP2, ARGLU1, ARHGEF2, ARPC1B, ATAD3A, ATP1A1, ATP6V1A, ATXN10, ATXN2, ATXN2L, BAZ2A, BCR, BRIX1, CACYBP, CAPN2, CAPRIN1, CAPZB, CBS, CC2D1A, CCDC127, CCDC28A, CCDC28B, CCDC59, CCP110, CCT6A, CCT8, CD2AP, CDC20, CDC27, CDC37, CDK4, CDK9, CDV3, CEP170, CEP350, CEP85, CHD1L, CHD2, CHD4, CHMP4B, CHMP5, CHORDC1, CIAPIN1, CIP2A, CLASP2, CLASRP, CLINT1, CLK1, CNDP2, CNOT1, COMMD10, COPA, CORO7, CRNKL1, CRTC3, CSDE1, CSK, CTTN, CUL2, CUL3, CXXC1, CYFIP1, CYLD, DARS1, DBNL, DCD, DDX19A, DDX23, DDX24, DDX46, DDX47, DDX50, DDX54, DDX6, DHX36, DHX40, DHX57, DIAPH3, DIS3, DNAJC7, DOCK7, DRG2, DSP, DTL, DUSP11, DVL2, DYNC1LI1, ECI2, EDC3, EEF2, EIF2B3, EIF3A, EIF4B, EIF4G1, EIF4G2, EIF4H, EIF5, ELAVL1, EMD, ENSA, EPB41L2, EPB41L3, ERAL1, ESYT1, EWSR1, EXD2, EXOC5, EXOC8, EZR, FAM120A, FAR1, FASN, FBL, FKBP4, FLII, FLNA, FUS, FXR1, G3BP1, GALK1, GCN1, GIGYF2, GLS, GMPS, GNL1, GON7, GPATCH1, GPR50, GPRASP2, GPS2, GSN, GSPT1, GTF2I, GTSE1, H3C1, HAUS5, HDLBP, HEATR3, HECTD1, HLTF, HNRNPM, HNRNPU, HOXA5, HP1BP3, HSPA5, HSPA8, HSPA9, HSPE1, HSPH1, HUWE1, IGF2BP1, IGF2BP2, ILF3, ILKAP, IRS4, ITCH, KDM5C, KIF1C, KIF22, KIF2C, KIF5B, KIFBP, KPNA1, KPNA2, KPNB1, LAGE3, LARP1, LAS1L, LBR, LEMD3, LIG1, LIG3, LRBA, LSG1, MAEA, MAGED1, MAGED2, MAP1B, MAP2K2, MAP3K20, MAP4, MAP7D1, MAP7D3, MATR3, MBIP, MCAT, MCCC1, MCMBP, MED24, METTL13, MRE11, MRPL4, MRPL47, MRPS11, MRPS14, MRPS18A, MRPS18B, MRPS2, MRPS22, MRPS26, MRPS31, MRPS34, MRPS5, MSH2, MYH10, MYH9, MYL6, MYO6, NAA10, NAA35, NASP, NAT10, NBN, NCAPD2, NCLN, NDUFA10, NDUFB4, NEDD4, NEK1, NFX1, NKRF, NMD3, NNT, NOA1, NOC2L, NOC3L, NOM1, NOP58, NPEPPS, NPM1, NSA2, NSDHL, NTMT1, NUDC, NUFIP2, NUP155, NUP214, NUP93, NVL, OCRL, ORC4, OSGEP, OXSR1, PABPC1, PABPC4, PAK2, PAK4, PATZ1, PC, PCBP1, PDAP1, PDCD11, PDCD6IP, PDLIM7, PDS5B, PEX16, PFKM, PGAM5, PGD, PHKA1, PHLDB1, PICALM, PKN2, PKP2, PLAT, POLD2, POLD3, POLR2A, POLR2B, POLRMT, POP1, POP7, PPAN, PPL, PPM1G, PPP1R12A, PPP2R5D, PRIM1, PRKRA, PRPF31, PRRC2A, PSMC3, PUM1, RAB3GAP2, RAD21, RAD50, RANBP1, RANBP2, RBM12B, RBM14, RBM15, RBM15B, RBM27, RBM28, RBM34, RBM39, RBM4B, RBMX, RCC2, RDH11, REEP4, RMP64, RNF40, RNPS1, RPAP3, RPL24, RPL26, RPL30, RPL39, RPS14, RPS19BP1, RPS3A, RSRC1, RTCB, SCRIB, SCYL1, SEC16A, SEC23A, SERBP1, SERPINH1, SESN2, SF3B1, SFXN1, SLC25A3, SLC4A1AP, SLK, SMARCA4, SMARCB1, SMARCD2, SMG7, SNX4, SPATA2, SPTAN1, SPTBN2, SQSTM1, SRP72, SRPRB, SRSF4, SRSF6, SRSF7, SRSF8, STAU1, STXBP1, SUCLG1, SULT1A1, SUN1, SYAP1, SYNRG, SYTL4, TAOK2, TARS2, TBC1D31, TBL2, TCF25, TCHP, TFIP11, THOC2, TIMM29, TIPRL, TJP1, TJP2, TLN1, TMEM209, TMOD3, TNIK, TNRC6A, TNRC6B, TONSL, TOP1, TP53RK, TRA2B, TRIP12, TRIP13, TRIP4, TSLIG3A, TTC4, TTF2, TUBA1B, TUBB6, TUBB8, TUBGCP2, TWF1, TXN, UBAP2, UBAP2L, UBE2O, UGDH, UPF1, USP9X, UTP18, VDAC3, VIM, VPS33B, VRK1, WDR36, WDR70, XAB2, XRN1, YARS2, YTHDC2, YTHDF1, YTHDF2, YTHDF3, YWHAH, ZBTB11, ZC3HAV1, ZNF142, ZNF512, ZNF598, ZNF622, ZNF638, ZNF721, ZNF814, ZYX
